Paper: PMC8630984
Gene lists read by software from the paper's tables and supplementary files (Rummagene). Names were converted to human gene symbols, whatever the organism studied; row order is not kept.

Column: v1.xml-Table_1-Protein; v1.xml-Table_2-Protein
Genes (8): CXCR4 GPR31 GPR63 CCR3 PTGER4 GPR17 GPR85 PTGIR
